Paper: PMC4798889
Gene lists read by software from the paper's tables and supplementary files (Rummagene). Names were converted to human gene symbols, whatever the organism studied; row order is not kept.

Column: v1.xml-Table_1-Gene
Genes (6): CIB2 GJB2 MITF MYO15A TMC1 USH2A
